Paper: PMC8264383
Source: Rummagene, which extracts columns of genes from supplementary tables. Genes are given as human symbols even where the study used another organism, and not in the table's order.

Column: mmc1.docx-1-Gene_name
Caption: Multimedia component 1
Genes (25): ACADM, IL1B, TFAM, ACADL, MMP1, ACTB, FASN, TNF, PPARGC1A, CXCL8, MMP3, PNPLA2, IL1A, CYBA, ACOX1, DGAT1, TGFB1, SREBF1, NRF1, DGAT2, ACOX2, CPT1C, LIPE, TAMM41, CDS1
